Paper: PMC6752480
Gene lists read by software from the paper's tables and supplementary files (Rummagene). Names were converted to human gene symbols, whatever the organism studied; row order is not kept.

Column: 41436_2019_Article_464.nxml--Unnamed_6
Genes (21): ASPM TRIO PLK4 DYRK1A MECP2 TRAPPC9 KMT2A TLK2 TRMT10A DHTKD1 ERCC6 STXBP1 HDAC8 PTPN11 NACC1 PQBP1 CDK5RAP2 MT-ATP6 KARS1 POGZ SLC9A6
